Paper: PMC9526761
Gene lists read by software from the paper's tables and supplementary files (Rummagene). Names were converted to human gene symbols, whatever the organism studied; row order is not kept.

Column: v1.xml-Table_1-RBPs
Genes (16): ALKBH5 FTO HNRNPD IGF2BP1 IGF2BP2 IGF2BP3 METTL14 METTL3 NSUN2 PCBP1 YBX1 YTHDC1 YTHDC2 YTHDF1 YTHDF2 YTHDF3
